Paper: PMC3510492
Gene lists read by software from the paper's tables and supplementary files (Rummagene). Names were converted to human gene symbols, whatever the organism studied; row order is not kept.

Column: gks863.nxml--Aka
Caption: targeted DNA demethylation, locus-specific addition of acetyl groups to histone tail residues, methylation of H**3**  Targeted activating histone modifying enzymesKAT3B✓Integrated (mammalian)Endogenous targetsKAT2BKAT3AKAT2AKMT2HKMT4Integrated (yeast)KDM4DKDM7A
Genes (8): KDM7A, KAT2A, KAT2B, EP300, ASH1L, DOT1L, KDM4D, CREBBP
